Gene lists read by software from the paper's tables and supplementary files (Rummagene). Names were converted to human gene symbols, whatever the organism studied; row order is not kept.

Genes (6): CD14, SELPLG, CD4, CD8A, VSIR, SIGLEC5
Column: DataSheet_1.docx-0-Target
Caption: stained for 30 minutes at 4°C in darkness, using the anti-human antibodies listed in **Table S1**  Click here for additional data file

Paper: PMC10579800
